Paper: PMC8321552
Source: Rummagene, which extracts columns of genes from supplementary tables. Genes are given as human symbols even where the study used another organism, and not in the table's order.

Column: elife-70429-fig2-data2.xlsx-Sheet_1_-_Gene_List_From_Figure-Unnamed_2; elife-70429-supp2.xlsx-Gene_List_From_Figure_2A-Unnamed_2
Caption: Gene names from Figure 2A–B Venn diagram data sets containing all genes without the FDR of <0.05 filter, differentially expressed genes (DEG) with FDR of <0.05 filter and reference p53 data set from Fischer, 2017, Table S3
Genes (101): ABHD4, ABTB2, ALDH1A3, ANXA4, APAF1, ARHGEF3, ATF3, BBC3, BHLHE40, BLOC1S2, CHST14, CLDN1, COQ8A, CPEB2, CPEB4, CROT, CSF1, CYFIP2, CYRIA, DDB2, DDIT4, DDR1, DRAM1, DUSP5, E2F7, EFNB1, EML2, ENC1, EPHA2, FBXW7, FCHSD2, FHL2, FOSL1, FUCA1, GADD45A, GBE1, GDF15, GPC1, HES1, HSPA4L, ICOSLG, ITGA3, JAG1, KCNN4, LAPTM5, LIF, LPXN, LRATD2, MCC, MKNK2, MYOF, NFKBIA, NUPR1, ORAI3, PCNA, PERP, PGPEP1, PHLDA3, PLEKHF1, PLK3, PLLP, PMAIP1, POLH, PPFIBP1, PPM1D, PRKAB1, PRKAB2, PSTPIP2, PTPRE, RAD51C, REV3L, RGS16, RND3, RNF144B, RRM2B, SDC4, SEMA3B, SERPINB5, SERPINE1, SERTAD1, SESN2, SLC12A4, SLC4A11, SNX2, STAT3, STK17A, SULF2, TET2, TGFA, TM7SF3, TMEM63B, TNFRSF10B, TNFRSF10D, TP53, TP53I3, TP73, TRIM32, TSLIG3C, UNC5B, ZMAT3, ZNF385A

Column: elife-70429-fig2-data2.xlsx-Sheet_1_-_Gene_List_From_Figure-Unnamed_3; elife-70429-supp2.xlsx-Gene_List_From_Figure_2A-Unnamed_3
Genes (338): ABCA12, ABHD4, ABTB2, ACER2, ACTA2, ACYP2, ADGRG1, AEN, AIFM2, AK3, AKAP9, ALDH1A3, ALOX5, AMOTL1, AMZ2, ANKRA2, ANXA4, APAF1, APOBEC3C, APOBEC3H, ARC, ARHGEF3, ARVCF, ASCC3, ASTN2, ATF3, BAX, BBC3, BBS2, BCL2L1, BCL6, BHLHE40, BLCAP, BLOC1S2, BMP7, BORCS7, BTBD10, BTG1, BTG2, BTG3, CAPN2, CASP6, CATSPERG, CAV1, CAVIN2, CCDC51, CCDC90B, CCNG1, CCNK, CD82, CDH8, CDIP1, CDKN1A, CEL, CERS5, CES2, CFLAR, CGB7, CHST14, CLCA2, CLDN1, CMBL, COBLL1, COL7A1, COQ8A, CPE, CPEB2, CPEB4, CPSF4, CROT, CSF1, CSNK1G1, CYFIP2, CYP4F3, CYRIA, DAPK1, DCP1B, DDB2, DDIT4, DDR1, DGKA, DHRS3, DNAI3, DNAJB2, DOCK8, DRAM1, DUSP11, DUSP14, DUSP5, DUSP7, DYRK3, E2F7, EBI3, EDA2R, EDN2, EFNB1, EI24, EML2, ENC1, ENPP2, EPHA2, EPN3, EPS8L2, ETV7, FAM13C, FAS, FBXO22, FBXO32, FBXW7, FCHO2, FCHSD2, FDXR, FHL2, FLRT2, FOSL1, FUCA1, GADD45A, GASK1B, GBE1, GCC2, GDF15, GLS2, GNAI1, GPC1, GPR87, GPX1, GRHL3, HES1, HES2, HHAT, HRAS, HSD17B3, HSPA4L, ICOSLG, IER5, IGDCC4, IGFBP7, IKBIP, IL1B, INKA2, INPP1, INSYN2A, ISCU, ISYNA1, ITGA3, JAG1, KCNN4, KITLG, KLHDC7A, KRT15, KRT8, KSR1, LACC1, LAPTM5, LCE1E, LIF, LIMK2, LMNA, LPXN, LRATD2, LRP1, LRPAP1, MAST4, MCC, MDM2, METTL8, MFAP3L, MICALL1, MIMS2, MKNK2, MON2, MR1, MRPL49, MYBPHL, MYLK, MYO6, MYOF, NADSYN1, NDUFAF8, NECTIN4, NEFL, NFKBIA, NHLH2, NINJ1, NKAIN4, NLRP1, NOTCH1, NTPCR, NUPR1, NYNRIN, ORAI3, P3H2, PADI4, PANK1, PANK2, PAQR7, PARD6G, PCBP4, PCLO, PCNA, PDE4C, PERP, PGAP1, PGF, PGPEP1, PHLDA3, PHPT1, PIDD1, PLCL2, PLCXD2, PLEKHF1, PLK2, PLK3, PLLP, PLTP, PLXNB1, PLXNB2, PMAIP1, PML, POLH, POU3F1, PPFIBP1, PPM1D, PPM1J, PPP1R3C, PPP4R3A, PRDM1, PRKAB1, PRKAB2, PRKX, PRODH, PSTPIP2, PTAFR, PTP4A1, PTPRE, PTPRU, RABGGTA, RAD51C, RALGDS, RAP2B, RBM38, RETSAT, REV3L, RGL1, RGMA, RGS16, RGS20, RHOC, RNASE7, RND3, RNF144B, RNF19B, RPS19, RPS27L, RRAD, RRM2B, S100A2, SAC3D1, SCIN, SCN2A, SCN3B, SCN4B, SCRIB, SDC4, SEMA3B, SERPINB5, SERPINE1, SERTAD1, SESN1, SESN2, SFN, SLC12A4, SLC25A45, SLC30A1, SLC44A5, SLC4A11, SLC9A1, SMAD3, SNX2, SOCS4, SPATA18, STAT3, STEAP3, STK17A, STX6, SULF2, SUSD6, SYTL1, TAB3, TCAIM, TEP1, TET2, TEX9, TGFA, TIGAR, TLR3, TM7SF3, TMEM63B, TMEM68, TMEM8B, TNFAIP8, TNFRSF10A, TNFRSF10B, TNFRSF10C, TNFRSF10D, TP53, TP53I11, TP53I3, TP53INP1, TP73, TRAF4, TRAK1, TRIAP1, TRIM22, TRIM32, TRIM38, TRIM5, TRIML2, TRIP6, TSGA10, TSKU, TSLIG3C, TSPAN11, UNC5B, UQCC1, VCAN, VDR, VWCE, XPC, YPEL3, ZMAT3, ZNF195, ZNF219, ZNF337, ZNF385A, ZNF488, ZNF561, ZNF79
